Paper: PMC2662705
Source: Rummagene, which extracts columns of genes from supplementary tables. Genes are given as human symbols even where the study used another organism, and not in the table's order.

Column: v1.xml-TABLE_4-RI_gene
Genes (41): PRKAB1 FBXO22 PHLDA3 ZMAT3 NOTCH1 RBM14 CSNK1G1 TIGAR BLOC1S2 VPS33B GADD45A TMEM168 MRM2 INKA2 TRIAP1 FDXR SESN1 ZNF337 APTX DDB2 PIDD1 ANKRA2 TRIM22 CPM ASTN2 GLS2 XPC VWCE MRPL49 ZNF79 DRAM1 MAD1L1 POLH PPM1D NDUFAF6 BTBD10 TM7SF3 BRMS1L SESN2 CDKN1A ORAI3
